Paper: PMC10362667
Source: Rummagene, which extracts columns of genes from supplementary tables. Genes are given as human symbols even where the study used another organism, and not in the table's order.

Column: 12944_2023_1825_MOESM2_ESM.xlsx-Sheet1-Symbol
Caption: Supplementary Materials 2: Table S2. List of 73 lipid metabolism-related differentially expressed genes (LMR DEGs)
Genes (73): DBI, INSIG1, PI4KB, PTPMT1, SPTLC1, CEPT1, PRKD2, PIK3CG, CSNK2A1, PIK3R1, PI4K2A, ACSL3, SMPD1, MED26, PITPNB, MBTPS1, DPEP3, MED14, AACS, CH25H, LPIN1, MED8, MID1IP1, INPP5D, TIPE3, MTMR3, PNPLA8, SEC24B, G0S2, MED1, SEC24A, NCOA6, IDI1, PIP5K1C, HMGCS1, RORA, CSNK1G2, STARD3NL, CERS6, SLC10A1, ACOT13, DEGS1, PIK3C2B, ARSG, ACAT2, SGPP1, PPARG, SMARCD3, CERK, ARSK, GK3, NFYA, MED25, KDSR, SMPD4, LPCAT1, CDK8, PRKACA, SGPL1, GPAM, GPCPD1, LBR, MED10, GNPAT, PRKAG2, OSBPL10, SREBF1, CPT2, PCTP, STARD7, FABP5, PI4K2B, OLAH
